Paper: PMC10251549
Gene lists read by software from the paper's tables and supplementary files (Rummagene). Names were converted to human gene symbols, whatever the organism studied; row order is not kept.

Column: 40164_2023_Article_417.pdf-3-Unnamed_3
Genes (36): AKT1 ALK APC AR ARAF ARID1A ATM BRAF BRCA1 BRCA2 CCND2 CCND3 CDKN2A CSF1R DDR2 ERBB2 ERBB3 FGFR1 FGFR2 FLT3 GNA11 IDH1 KDR MET MSH3 MTOR NF1 NF2 PDGFRA PIK3CA PIK3R1 RB1 RET ROS1 TP53 TSC2
